Paper: PMC6441868
Gene lists read by software from the paper's tables and supplementary files (Rummagene). Names were converted to human gene symbols, whatever the organism studied; row order is not kept.

Column: mmc2.xlsx-GSE54236-Table_S3a_Class-specific_genes_identified_by_SAM-PAM_algorithm_in_GSE54236
Caption: Table S3: Class-specific genes in three HCC datasets
Genes (2274): PM20D2, CCHCR1, CFP, DPYS, CD1C, ALDH3A2, SPINDOC, ADHFE1, CENPO, PHF13, ACAD11, PRG2, CBLN4, FXYD1, MGST2, NSMAF, CTNNA3, CYP3A43, GMNN, MSH2, DHX57, CLMN, FNDC5, FBXL5, CCBE1, PCYOX1L, ITPR3, ALDH6A1, CPXM2, KRT17, ACADM, RAD51AP1, MST1, UCK2, DNAH1, TEAD4, PDK4, CHEK1, PPHLN1, FBL, ART4, CD69, PRSS21, CTAG2, SLC35D1, CCN5, TP53I11, SIRT3, RBL2, RORA, IVNS1ABP, BUB3, TFCP2L1, CYTH4, ACSS1, FAM110A, EMILIN1, PLA2G4A, DDX27, ITGAX, PBK, WDR62, HAGH, KAT2B, ARMCX6, B3GNT9, RAB8B, PDCL, SYK, SMC4, ATP8B2, BAIAP3, GPD1L, PTPN7, HLA-DRB1, BCO2, ZGPAT, FXYD6, TMEM132A, MRO, CLYBL, EDARADD, MIA3, SOCS3, ATXN7L1, COQ9, AUH, DAO, KDM8, WDR54, TBC1D31, SRD5A1, JAM2, HS3ST3B1, MMP11, NELL2, CDH23, CYP27A1, FAM111B, POLA1, NIBAN1, TPM3, NUDT6, MCTP1, AMIGO2, TTC9, HJV, ARFGAP3, CPTP, CCT6B, CRP, GCC1, ECM2, HLA-DMB, CCDC170, SLPI, F7, C14orf132, PNPLA7, GHITM, AR, PAPLN, NRG1, CPN2, LONP2, ADAMTS5, CYB5D2, GGT5, IL33, FOXRED2, TRPV4, VEGFB, MORF4L1, CRY2, TMEM170B, OXER1, TRPM2, GIPR, SCN10A, KLHDC10, SLC8A1, IGSF8, XDH, ZWILCH, TRIP13, EVA1A, ASNS, CDHR5, ETV6, RGS1, TREM2, NCS1, SPINT1, RACGAP1, CRLF3, PLEKHG2, SLC10A1, TYMS, CYB5A, SACK1D, DOLPP1, BGN, GRHPR, DDI2, RIPPLY1, TNFRSF19, R3HDM1, ELOVL7, MMD, RPIA, NDRG2, TNFRSF11B, AMDHD1, H2AC1, SLC27A5, DEGS1, FGD3, NCAPH, MAGEA1, SKA3, MAGEH1, IYD, MIDEAS, MND1, TTC38, DISP1, RNASE4, CDC42, CHPT1, CYRIA, TUBA1A, FMO4, MCM3, LGALS9C, METRNL, PROC, PECAM1, MACIR, IFNLR1, NFIA, GPER1, CDA, EDIL3, FAP, BLM, ARHGAP25, FBXO31, PLXND1, FOS, FZD1, UBE2C, CCRL2, MYO15A, DBF4, EPHA3, SUSD1, GJB1, CTTNBP2NL, NMUR1, NT5DC2, CYTIP, SLC12A2, NTN1, FBXL14, MACROH2A1, OTX2, ZBED4, LIFR, NPM1, COTL1, ZDHHC13, ACTG1, TCEA2, EZH2, DNMBP, A1BG, MS4A7, SPOCD1, MAFF, SKIDA1, MYC, ANKRD13D, SMAD6, MYEF2, SH3D19, BRCA2, ETFRF1, PSMD4, KIF2C, SEL1L3, ESCO2, OGFRL1, ACTB, GNAO1, KLHDC2, GRK5, ITGAV, CXCL12, BKGD, NEBL, ZNF14, ZC3H12A, CMTM7, CDC20, TIMP1, BLCAP, DRC10, TMEM165, SALL1, HAND2, RAB27A, NOTUM, MCM8, EVI2B, ETFDH, CRYL1, PTH1R, TIPIN, CD3D, GSDME, PARPBP, PDK2, LCN12, TANC1, FCN3, IL27RA, PFKFB4, RAD54L, HROB, C10orf95, TAGAP, ADAMTSL2, GUCY1B1, VXN, SRPX2, CYP3A7, BMP1, AMHR2, TRIM4, CTRC, GPR68, NIPSNAP3A, CIPC, MAMSTR, MINDY1, TOR4A, C1RL, GTF2IRD2, TDRKH, IKZF5, TCOF1, GAR1, HK3, AEBP1, LTBP4, HLA-DRB5, OSM, P2RY6, FHDC1, PDLIM7, CCDC85C, TNFRSF21, CCT6A, CASP4, ECHDC2, SH3BGRL3, PAG1, PIMREG, ANTXR2, USF3, NOP16, IL1B, VASH1, LDHD, EPB41L2, SAP30, GLI1, BAZ1B, RASSF2, FCHO1, TSN, SLC38A1, SLC2A2, ENTPD5, NUP107, DHTKD1, GCNT3, INPP5D, SCRN1, DAB2, NEFH, CALHM2, AQP6, TFR2, OSBPL5, SLC71A2, PLIN5, ANG, CORO1A, SPOCK2, KIN, THBD, ANXA1, PACRG, MAPK1, TMEM176B, AQP9, ACADSB, POTEG, SLC8A3, HAT1, SUOX, DEF6, TPRG1, CENPU, PPP1R14C, TRAF5, FOXK2, RIPK2, LIG1, CYP4F12, CKAP5, LOC728743, TAX1BP1, SLC17A4, C9, CD302, RBP5, SETDB1, IL17RC, PAK1IP1, GTSE1, RUNX1, SPTBN2, GMPS, ENO2, CFAP119, LST1, NXPE3, B4GALT5, FMO5, VEGFD, GLT1D1, FCRLA, MIA2, KCTD10, IMPDH1, SLC25A36, RNF44, BICC1, RPP25, SLFN11, TAGLN2, ZNF563, KIFC1, PRKCA, VCX3A, RNF123, ABCG8, UBA2, QDPR, WSB1, ENG, CXCL1, CRACDL, STARD13, HAO2, PCBD1, SYT11, ATP6V0E2, MARCKSL1, TP53BP1, IER3, TGFB3, ITM2C, MCEE, MSC, NFS1, ACAD10, GPR155, PAGE2, SMCO3, SLC30A1, RANBP10, DYNLL1, GBA3, SAT2, CD38, LPA, FBLN2, FBXO5, ISLR, RGN, CST5, AIF1, MMUT, EMB, RSPO2, ACADS, POR, GNPNAT1, LYN, PNPO, CATSPERE, NCF2, VPS9D1, GPRC5C, SLITRK6, GTF2E1, GHR, TRMT10A, RDH16, PHLDA2, SCD5, CLEC2D, CDCA2, LGALS2, GNA13, ADK, ACADL, LEPROTL1, DTYMK, DUSP8, GLS2, UXS1, TNS3, NEK3, CD96, ESR1, SLC7A7, KIF26A, RARRES1, DTX3, GOT2, SULT1C2, NUDCD1, SLIT2, SLC25A6, IL18, CCL16, PIK3R1, BCKDHB, SMIM14, EPHX1, YWHAH, CADM1, CCL19, RCAN1, KIF18B, P3H2, NUP37, LY96, PRIM1, C6, TUBG1, COL1A1, NLRC3, NGEF, TTPA, MAP3K8, STMN1, CCDC120, PARP8, CSNK1E, ZNF267, ADGRE2, SIK2, AQP11, PKLR, PAM, THEMIS2, RALGDS, SS18L1, CCL20, MCUB, HAPLN4, GRTP1, SULT1A2, RAMP3, RASL10B, DNMT3A, DCAF11, DEPDC5, RSRC1, GFPT2, ZNF157, PXMP2, TCF7, CDC25A, TTK, FUOM, PRKCQ, SLC6A12, DLGAP5, CDC25B, CLEC4E, PFN2, KLKB1, SMOX, PKMYT1, MGLL, CDKN2D, RAB31, WFDC1, ENTREP3, ABCA6, NFATC1, SLC24A3, IGFBP3, UBD, PTF1A, CCDC80, KLHDC1, GAMT, SLC17A2, TOP2A, IFI16, ZFPM2, LARP4B, HHIPL1, PRR22, AGBL5, UBE2Z, VPS54, CYP4A11, GIMAP1, ELOC, ZNRF3, CA12, PHLDB1, FYB1, MAPK13, TCF12, PUS1, ANO1, ZNF747, MMP12, ARMCX2, SLC43A1, GYG1, AZGP1, COLEC10, RRM2, SSTR2, NUDT1, PCGF5, GPHN, CD83, HASPIN, LIME1, CRAT, KHK, EFNA5, PEMT, CDC14B, JAG1, PIAS3, POC1A, PDGFRA, SASH3, QPCT, MARVELD1, DTNBP1, NDE1, RNLS, GSTA5, ASPN, STRADB, UBAP2L, MYH3, ADAM19, BANK1, PDLIM3, SNRPA, TOPBP1, MANF, USP14, TMC6, SDC1, DENND3, PTGDS, SRARP, HAVCR2, PHF19, CDC14C, MPLKIP, DHRS1, PON3, AK3, PTP4A2, PLCB1, ADRA1B, PTTG1, MYBL2, SLC28A1, SMIM3, ADH1B, FNDC3B, CENPN, SLA, ARPC1B, GDF10, OGDH, IL7R, DEPDC1, ANGPT2, FBXO7, TMEM45A, BTG2, CYP2C18, TMEM87A, SELENOW, PFN3, CEACAM1, DGKA, FSTL1, GULP1, ESD, SLC7A1, MASP2, SERPINA7, BAK1, PDE2A, PLXNC1, PGP, CHAF1A, C4BPA, RBM8A, CXCR6, RIDA, HMGB2, RCSD1, CTAGE1, EPB41L3, DUSP5, C18orf54, ARID5B, GRPEL2, PRSS23, SH3BP4, SHFL, PRKCD, LGALS3, GTPBP4, PLXNA1, MAGEA12, PUS7, TNFAIP6, BTK, TFPI2, LYRM1, FGL2, E2F2, RNASE1, DEXI, PAFAH1B3, C1QTNF1, ABHD1, UTRN, PKM, CD2, SARDH, CD37, DNAJC9, HEG1, PXDN, PPARD, ALAD, RBKS, CKAP2, ACAD8, NUSAP1, ADSL, NOP56, LRP8, CNOT11, UROC1, STK26, TUBA4A, ARHGAP23, SERPINF1, MNDA, SSB, CCNB1, GREM1, EPHA1, DNM1L, RAB17, THBS2, SLC46A3, PFKFB3, CHN2, MYORG, GJC3, MPDZ, MAP3K6, GNPTAB, CENPE, ANKRA2, MEX3B, BCKDHA, USP1, LY86, LAMA4, PRC1, AP2A1, LEF1, MMP7, CCS, GCSH, GPR183, ARMC5, NAT2, FAIM, CA5A, RDH12, SMS, EIF4A3, ITPRIPL2, ST8SIA1, HAL, F12, FZD2, SLC47A1, ASPRV1, CRHBP, DEPDC7, FABP5, FSTL3, PIGQ, AUNIP, PDSS1, SLC31A1, PDCL3, ABCC1, TYROBP, TMEM200A, SNRPD1, CD200, CHST2, GUCY1A1, DMGDH, ARMC6, ACOT13, ZNF554, NUBPL, MGAT4A, MSN, CSAD, MFAP4, TMEM176A, PLAUR, LOXL3, GZMK, GJB2, PMPCB, FLI1, CD300A, ARIH1, CCDC86, ICAM1, FANCB, OIT3, SUGCT, CIB3, ABCG5, SLC38A3, SMC1A, HAO1, HOXD10, SLC2A3, ZMYND12, SLC41A2, VCAM1, MELK, CD70, TRA2B, MCC, ILRUN, HLA-DPA1, METTL9, E2F6, CYP8B1, SERPINA6, E2F1, ZNF239, TROAP, HELLS, CACNA1A, SARNP, DYNC1I1, SULF1, RGS2, HAAO, GNL3, SLC43A2, WDHD1, DSG1, CD109, TMEM52, CASP5, C2CD3, LILRB3, USP51, CSF2RA, CDT1, TIMP2, GFOD2, ALPG, PTAFR, PTP4A3, CENPA, RIN2, TRERF1, ABL2, TUBG2, POTEB, RSPO3, GSTA1, MCM7, CENPH, APOBEC3C, COL8A2, GCDH, PJA1, PLEKHO2, ANLN, PRUNE2, VCX, RNF43, CAPZA1, PIP4K2A, SSX1, ITCH, HABP2, HMMR, KLF8, CMTM3, SINHCAF, SAE1, IFI27L2, GOLM1, USP30, RAP2A, PCLAF, ANKLE2, SLC38A4, TOMM40, MX2, GLT8D2, RAP1GAP, RAD51, FAM171B, ANGPTL6, EPN1, FEN1, CCNF, BEND3, S100A4, MPND, PLEKHA4, LPCAT1, SMARCD2, GPR156, CHST11, SNRPD3, CDC45, TEX11, CCT3, COG2, PINK1, ICOS, MMP1, NOL7, RTN4, MED10, LGR5, SLC19A3, DOCK8, KLHL14, ABCB11, LTK, ABCB4, MCAM, CALU, CENPF, RELL1, CCT2, CSRNP2, EIF4E3, PLA2G12B, DOK3, TST, GALNT14, CD24, IGSF3, SORBS2, MAP7D1, GMFG, NREP, DCAF13, HOMER3, ANKS4B, ACACB, NOLC1, TAF6, RASGRP1, PFKFB1, SELENBP1, PODXL, ERMARD, MKI67, RTP3, RBMS3, RPL17, PEX11G, ST3GAL3, ATP11C, LPAR6, REEP2, TSPAN9, CTSV, E2F7, KIF22, AGO2, LOX, MED1, TMEM92, LNPEP, PLIN4, C1QTNF3, DUT, NOXO1, FLVCR1, GJC1, TUBB6, ZNF425, RASSF3, NHERF2, HHIP, PPP1R9B, SMC2, WDR75, E2F8, YBX3, G2E3, TAF7L, OSMR, ZNF358, TRPV2, CLIC1, NGF, CXorf65, SEC14L1, LMNTD2, JPH2, TMEM71, TSC22D1, CD93, SDSL, CCT7, CRIPTO, BMP4, LRRC8C, SLF2, GSTP1, FMOD, RHEB, NGFR, STAB2, DECR1, NFE2L3, MCM2, CLEC1B, TRAM1L1, TCEAL9, DLG5, RGL4, HOMER2, TMEM51, DLG3, KBTBD2, IGSF1, BDH1, UBE2Q2, PDGFRL, CLSPN, FAM133A, COQ10A, MCM6, ANTXR1, GPAM, TSPAN5, KRT23, CYP2D6, FANCG, LUM, CEP126, ABHD10, ID4, RDM1, ORMDL3, MARCO, CCL2, HDAC6, ADAMTS2, KCTD12, CBX1, RECQL, MMP19, H2AX, FKBP10, ESM1, PIF1, TLR2, SLC22A11, FUT8, ACSF2, DGKG, GADD45B, TRPV1, ACYP2, CGNL1, CCDC74B, PSRC1, FZD7, PNPLA2, GSTZ1, MSRA, TLE3, C3orf52, PNMA1, DSCC1, SLC7A11, SHLD2, FETUB, LIMCH1, SRPX, RBBP9, TRIB3, JAML, TMEM150C, TMEM184B, CIDEB, BMAL2, NABP1, MIP, TM6SF2, SLC6A5, FAM78A, PSMC3IP, PLBD1, SEMA5B, FAM8A1, TLCD4, CCNB2, GTPBP10, MEI1, SLC4A11, PVALB, CRADD, YEATS2, LRRC4C, SPATA25, PDE11A, GRHL3, MTFR1L, CDCA3, IARS1, KIF20B, MLYCD, FCN2, IFT88, CKAP2L, ROBO4, ISOC1, KSR1, LRRC59, NRAP, ARHGAP22, TEF, MASP1, ARNT2, CBX3, ST3GAL6, RUSC1, GPSM2, ANO9, RAD21, BCL11B, SYTL3, IFNGR2, SELENOO, SLC37A4, FEZ1, BLID, HMGN4, NLRP6, CHRNB1, FAXDC2, XKR6, CDC25C, RUNDC3B, KIF5B, FTCD, DCUN1D5, ZHX3, LEFTY1, SPHK2, SNAI1, MITF, SLC16A3, TYRO3, FMO3, LAMA3, SHCBP1, KBTBD11, DENND2D, PYCARD, ADAMTSL4, ITGB2, SAPCD2, TBC1D10C, SPIRE1, GNMT, DDIT4, NXT1, KIF2A, CEP170, CENPK, COL6A2, RUNX2, MAP4K4, ANXA5, FCGRT, AKR7A3, ARHGAP30, SRGN, OLFML3, GALM, CXCL14, HAPLN1, SPRYD4, TNFSF12, TRAIP, HIVEP3, TCEAL3, DENND1A, ALDH5A1, FAM149A, GLA, DDIAS, FCGR3A, ISG20, ZNF862, KIF18A, PDSS2, PREB, CCM2, CPM, CCT5, WDR76, UGP2, FCGR2B, TMED3, IFI30, S100A6, SPC25, KLHL6, F10, KCNE4, SLC9D1, AREG, FAAH2, CDC7, CHAD, OAZ1, CXCR3, EXO1, GLUL, CDKN3, VIM, TMEM243, CCR5, CCNE2, GNE, CDYL, DTL, LY6E, KPNA2, EGR3, CYBB, SGF29, PACC1, CASC3, CA14, DHRS4, H2AZ1, PTRH2, DBT, LGALS3BP, IL10RA, LCK, LTB, SLC22A3, LRRC2, SORD, IL4I1, HDAC2, SFXN3, PHYH, NNMT, AMPD3, FILIP1L, E2F5, HDAC7, SLC6A1, VNN2, SHD, EPOR, PIK3CD, TOM1L1, NEIL3, TRPM3, EIF4A1, REPS2, HEYL, TMEM65, ZNF711, C1orf162, DBNDD2, CCNE1, PAH, DNMT1, PDE1A, ABHD14B, PANK1, TMC5, PRODH2, SLC25A23, BMPER, SLC52A2, OSTM1, SHMT1, TCAIM, ZNF160, ADAMDEC1, C2orf42, LYPD1, ABTB2, GFRA1, NR1H4, FCGBP, NPDC1, CTHRC1, AURKB, CCDC34, ST7, NR0B1, POLQ, CLEC4M, TM7SF2, CNGA1, RNF208, NAGS, SLC25A10, SLC6A13, ARHGAP4, SPRED1, CIB2, PLEKHO1, LDAF1, HADH, ITGA4, HEPACAM, UBE2E2, ENDOD1, VILL, MMACHC, SKAP1, DEK, GFI1, SACS, SLC25A42, CHDH, PLK3, NIT1, ERCC6L, CTR9, GIMAP6, LAT2, KIF19, ZNF398, ETNPPL, POLE2, APOC4, IRS1, MMP9, STK10, CYP2C8, NMB, ATF4, CNKSR3, THSD1, PTGS1, ADCY3, KIF11, SIDT2, MAST3, ACOT11, BRCA1, CCL14, RAP2B, TGFB1, STIP1, ERG28, SUCO, HIBADH, STAB1, DCLRE1B, LTB4R2, LIMS1, CRLS1, ADH6, EXPH5, SLC22A25, CD247, PROS1, PSMD14, LIMS2, COL24A1, DCXR, ENTPD1, RNASE6, TEK, TPPP2, OTULINL, EGR1, PCYT2, CENPW, PMP22, EPHX2, PECR, AHCYL2, TREM1, SLC16A13, PSKH1, BHLHE41, CPB2, PCDHB15, RNF135, LMNB2, TRIM26, DOCK11, C1orf53, PLG, ARHGAP18, TPRG1L, MTHFD2, LCP2, MYOF, NRM, LAPTM5, MTHFD1, CYP4F3, CDCA7L, SLC75A1, TCF20, SMCO2, KLK8, SLCO1B1, LIF, TES, FITM1, N4BP2L1, PUM3, CFHR3, WFIKKN1, MS4A14, HIBCH, ECHS1, ZEB2, PRIM2, ALDH8A1, TASP1, UHRF1, DAZAP1, NHLRC4, IFT80, SH3GLB1, DRD1, GPATCH4, GPD1, STX17, FHOD3, IQGAP1, BEX2, SRGAP1, CENPL, ENO1, ZNHIT1, GNB4, DNASE1L2, RECQL4, ATAD2, MFNG, TRIM24, FERMT3, GALNT7, PFKP, CFL2, SLC23A2, SELENOM, ZWINT, HNRNPD, RAN, DRAM1, PGM2L1, CCT4, FNDC1, UCHL1, DAGLA, TRPC3, C1orf115, RUMY4, PCTP, GIMAP4, RAB6B, LAMC1, MOSPD3, OTC, USP12, TMBIM6, UAP1L1, GINS2, STC2, ARHGEF2, UBAP2, TBCB, QSER1, CSE1L, RBM28, CALCRL, THBS4, ANKRD55, SERPING1, TREML1, CCR2, ADGRA2, SELENOP, ACTL6A, MOXD1, MSRB3, AGFG2, ACAA1, TLR7, BACE2, SNRPA1, LYAR, HBP1, INCENP, PDE4A, GPR160, FRMD8, FIGNL1, VIPR1, PPM1G, GLYCTK, GPR18, ACSM2B, ASPM, MACO1, FGR, MAPK10, ERMAP, NUDT7, RAB33A, GIMAP8, OCEL1, MTBP, MAP4K5, GYS2, LNX2, RTL8A, NUB1, GCLC, DCLK1, FANCE, NXF3, FPR3, NEMP1, MTMR2, FPR1, CYP26B1, RAC2, VCX2, EFTUD2, TOR1AIP1, FHOD1, RMDN2, BLVRA, LAMP3, DNAJA4, SPC24, CCDC112, RGS10, JUNB, LPL, KHDRBS1, ENTPD8, VSIG4, GPLD1, CEP55, TMEM178A, HNF4A, RAVER2, CRYAA, ADAMTS6, SULT1A1, PLK1, PTGIS, OLFML2A, CEMIP, SERPINI1, KIF23, CDK1, CLEC2B, CD52, HEPH, CYP2C9, FAM25A, HS3ST1, SLC6A6, NAA30, FAM180A, CTNNA2, PREX1, ADAM17, NIT2, CLEC4G, CD28, TMSB10, HACL1, TRIM59, EVI2A, RCN2, ACY1, LRRC20, SNED1, DHX15, SLC25A24, RNF144A, DCN, RCC2, TRIM66, ACVR1C, TBX3, LARGE1, S1PR2, BARD1, PRKACA, HLF, WIPF1, ROBO1, ARRB2, TMEM192, ACE2, BMERB1, DUSP2, SULF2, MARCKS, HGD, NEK2, APLNR, ABR, GTF2I, PIP4P2, CDK4, BUB1, AXL, MCM4, PRKCI, PLA2G7, ADAP2, GEM, BAAT, DNASE1L3, DNMT3L, ACSM3, AVL9, NCEH1, COLEC12, RHBDL2, LIMK2, FAHD2A, CYP3A4, SOD3, SLC4A7, CDCA5, SLC25A38, CPED1, HSD17B8, ITGA9, CDCA8, EFEMP2, SGO2, FMNL1, TKFC, PCNA, CTSC, PLD1, SPSB3, SERPINH1, PEX19, FUBP1, ZNF469, STK17B, HLTF, CD163, JAK3, TERB2, KCNJ12, PLP2, MGMT, PON1, EHD3, TMEM140, GTSF1, RHNO1, TARS1, HAPSTR1, GPT, CETP, GLRX3, ASPDH, DACT3, CAT, TEX10, PPRC1, LCP1, MYO19, EEF1E1, CYBRD1, GINS1, MAOB, CCNA2, LHX2, INF2, GDPD5, GIMAP7, FIRRM, CPSF6, IL2RA, RABL6, HDHD3, HEXD, ILF2, PPIL1, B3GNT5, NOP58, PHLPP1, GLYAT, TUBA1C, VCAN, SERPINA4, SLC2A4RG, CILK1, ZNF385B, FUT4, CCDC88B, SIGLEC7, CEP70, GPD2, UNC5B, SLC20A2, RAB3IL1, TIMD4, TP53BP2, HMGB3, DOCK10, SLC16A11, SASS6, DYDC2, ZFYVE1, ANO10, LBX2, UGCG, HNRNPA3, SPARC, ORAI2, EPM2A, ALDH2, SEC14L2, ATAD5, LRRC45, YPEL1, ATG2A, DDHD1, NLRP11, TCEAL6, TPGS2, BTBD16, ACOX2, TSPAN3, REG3A, POU2F2, HACD4, ITPR2, SLC22A1, IL18RAP, CLCN5, STAP2, ANKRD24, RORC, SLC25A15, SH3GL3, COL5A1, KCNN4, GAS2, TRO, MCM10, FBLIM1, MUS81, KDM4C, AASS, KMO, UBE2S, FXYD5, ABCC5, CCDC149, ZNF442, FCGR2A, ALG5, TACC3, RFC4, THAP10, MPEG1, GXYLT2, TMEM254, PAPSS1, CBX7, SEC14L3, CELF2, ATP1B3, SLC23A1, OXTR, SDS, FNBP1L, FAAH, OIP5, CYP4F2, SMOC1, PLEKHH2, SLC9A9, PGLYRP2, LRRC8B, TCP10L, ZBTB7C, BOK, PDP1, CHSY1, LGSN, IL3RA, FBP1, ROPN1, PRKAR2B, BAGE, F11, GTF2IRD1, CENPM, TCF19, RHOA, PIGV, CHML, TMEM53, RTKN2, THNSL1, ASPG, ST6GAL1, AIG1, NR1I3, MEF2C, STKLD1, ERICH5, MROH8, PPT1, ITGA6, FJX1, MPZL1, CSF1R, CBY2, PROCR, SIRT5, GAP43, STK39, SLAMF8, ADORA3, MRPL9, ZC4H2, CDO1, CAMK2B, C5orf34, PMAIP1, ACY3, ADA, PCK2, HKDC1, TCEAL5, ANXA2, PLPPR1, HEATR1, YBX1, TMEM63B, PTTG2, TMEM143, STARD5, NECAP2, LILRB5, MYO5A, DNAJC25, CYP2A7, KLHDC8A, PLEKHB2, SPAG5, FANCD2, UIMC1, PDZK1, NMRK1, CCR7, SERPINB9, PHC2, TEDC2, SPP1, ARHGAP28, SLC39A10, PLK4, RNF145, COL1A2, SAR1B, TCTA, CXCL6, CYP2A6, SMOC2, IL18BP, CES2, SIGLEC11, ABCA9, PPP2R3A, WDFY4, OR10H2, MAN1C1, LILRB2, ZNF18, MAD2L1, NUCLEOLIN, LXN, HLA-DPB1, CYP2C19, RIT1, TAPT1, REG3G, BICD1, GINS3, PRMT2IP, SLC1A2, ACR, TNC, CYBA, UBE2I, LRP12, RCL1, SEMA3E, PXYLP1, RPS20, XRCC6, SEMA4G, RANBP1, TSPAN6, PIPOX, LIN9, SELP, BUB1B, GLIPR2, FZD4, ALOX5, UBASH3A, RECK, TRAT1, BPHL, CDNF, PAX7, VPS37D, TLCD3A, GPR171, PCYOX1, VSX1, LMNB1, HSPA6, CKLF, GSTO1, CRIP1, ACSM5, ADRA1A, CMKLR1, DKK1, PCED1B, ST8SIA4, HLA-DMA, MYRIP, EIF3D, DCPH1, ARHGAP11A, HK2, ADAMTS9, LGALS1, TANGO6, TIGAR, CNNM3, PSD4, TMPRSS6, ALOX5AP, C20orf144, DBN1, CHRDL2, MXI1, NIN, LMO7, RIMBP3, MCM5, GALR2, DYNC1I2, CXCR4, THADA, EFNB1, CKS2, TUBA1B, SUZ12, ZFP1, LCAT, PHYKPL, ZNF292, KIF15, STING1, BATF3, PPP2R1B, CDCA7, SSRP1, GNG7, TLNRD1, MMP2, NONO, GNPAT, TNFAIP8, AMT, PHYHIPL, PAN2, UTP18, DDX1, PDE7A, SRR, AADAC, MXRA8, HJURP, QSOX1, SQLE, ACLY, BRIX1, OAF, HIF1A, CDC6, PUS10, RDH5, NUF2, GNAI1, KIF20A, KNTC1, CTBP2, CDKN2C, KANK3, NKD1, ADH1C, CPAMD8, STX6, IL15RA, CLEC3B, TBX15, TADA1, KCNJ8, FMN1, CLDN14, NCAPG2, CIP2A, CAPG, MICAL1, BTBD3, ITGA3, ZCCHC24, ZNF93, GNA14, ICAM2, DHRS12, AMACR, MAPRE1, TPX2, PPP1R14B, F5, OSBPL3, MIMS2, MFSD6, VRK3, GSTA3, PRCP, PRKDC, SNRPB, PTPRB, KLHL33, CXCL8, FSD1, CCDC77, ACTR3C, LAMB1, RTL8C, BIRC5, TK1, IVD, DHX9, EFS, GPR34, CCR6, SPHK1, VGLL4, TRNP1, CHAF1B, CYP4F8, AP4E1, PBX4, NLRP3, UNC93A, HAUS1, KANSL1L, CYP2A13, RPL5, MSRB2, MAPKAPK5, VOPP1, IBSP, CARD6, COL16A1, NCAPG, PPARA, REEP6, CHADL, BAIAP2, FBXO24, SMCR8, SOX4, RGSL1, BASP1, IQGAP2, SFXN2, NUP205, PPL, LRFN4, SKA1, ESPL1, RBM15B, SLC11A1, CYP4V2, FOXM1, B3GALNT1, ABCA8, TM4SF1, PGRMC1, GOLGA1, KLRB1, PHYHD1, HOXD9, MELTF, HSDL2, EEIG2, NCBP2, LURAP1L, ETNK2, SFMBT2, INTS6L, MAGEA6, KNSTRN, SLC16A2, LPAR5, DHODH, NAP1L1, COL3A1, RHOXF2B, RHOH, MLN, KLHL36, HCLS1, E2F3, CAP2, ENOPH1, RUNX3, ATG4A, KIF4A, PRELID3A, BEX4, KLF15, DPF3, PPP1R15A, CDH11, EPRS1, PRKAG2, BCAT1, HSPB1, ASAH2, MYO1E, ARPC2, RARRES2, PTPN13, SMARCC1, ZG16, ASAP1, TMEM86B, LHPP, SYT12, ACAT1, ITGA2, CYREN, ITK, CD53, GLYATL1, NANOS1, RNPS1, HYAL1, RXRA, EGR2, CDC73, HINT2, CNOT6, EHBP1L1, ECT2, HLA-DRA, CD48, TEDDM1, UBE2T, PEBP1, SMPD1, SULT4A1, FANCA, CYP2B6, CD34, CD14, PLAGL1, STEAP2, GDF2, DSN1, GSTA2, DECR2, POU2F3, CYP3A5, LHFPL2, FAM20C, RNFT2, TICRR, EHHADH, IGF2BP3, SLC25A13, ELAPOR2, KLHL26, CIT, C1QB, RAPGEF5, NCAPH2, ARHGAP15, PALS1, ARPC3, PRMT2, AACS, MLXIPL, CDCP1, SPDL1, YWHAQ, GCGR, TMT1A, AADAT, ANKRD27, JPT1, ADCY7, ARHGDIB, AVPI1, APBA1, CYRIB, SLC16A5, KLF12, PLAU, CYP26A1, GPRIN1, S100A11, SPATA6L, CLSTN1, ARHGAP9, MMP10, RAB34, TSLP, APOLD1, ELF4, CPZ, AURKA, SFXN5, TMEM209, LRRC3, ACKR5, PRG4, STX5, FANCI

Column: mmc2.xlsx-GSE14520-Table_S3b_Class-specific_genes_identified_by_SAM-PAM_algorithm_in_GSE14520
Caption: Table S3: Class-specific genes in three HCC datasets
Genes (1121): TPMT, SLC47A1, FDXR, ETFDH, UBE2D1, PABPC3, TTPA, TMEM164, FETUB, SEC14L2, CBX1, G6PC1, MASP2, CDK2, FMO5, TFR2, RALY, DHX15, GSTA1, ABCG5, COTL1, ABCA6, MRTO4, NONO, RGS10, ADSL, BAAT, HDAC6, ARHGEF3, YEATS2, VSTM4, CDC14B, CPS1, SACS, PBK, CLSTN1, SLC10A1, DRAM1, DUSP4, ALDH3A2, ATF6, ANXA5, FGGY, SERPINH1, EPOR, DBF4, ZNF587, SLC25A10, UPP1, ACSF2, NTHL1, VRK2, CTSO, CXCR4, RAD51, CCDC25, CTBP2, PUS1, CHPT1, MYO1B, RFC5, RPN2, CES1, TMSB10, HK2, OCEL1, SULF1, BICC1, SLC2A2, NDRG2, NMRK1, RPL5, CAMSAP2, TIMM8A, CYP2A6, AQP7, ACAA1, HMGXB4, KIF23, ARG1, ANO1, TAF1D, TUT7, NTS, WDR45B, CYREN, HGD, ADH1A, IRF6, SARDH, PAGE4, ETNK2, TACC3, CDC7, PRKCI, SS18L1, GOT2, ALDH2, NEK2, AMMECR1, GTF3C2, NUP205, GNL3, LCAT, SERPINE2, SC5D, INTS8, GYS2, YBX1, CNGA1, DERA, UQCRQ, BRIX1, TM7SF2, PKM, ABCC1, RAP2B, LAPTM5, CCDC170, SAA4, MID1IP1, SPP2, LGALS3, CORO1C, TOP2A, ITGAV, GREB1L, DKC1, TTC38, ANXA10, XDH, CDCA4, TPI1, SPSB3, CAPG, SMARCD1, GPLD1, PDK2, ETV5, RCC1, VPS37C, ANG, HGFAC, CBS, HIC2, PGM1, PCTP, CCL20, RAD54B, TUBA1A, PGK1, MTHFD1, PCBD1, SLC28A1, CENPE, GINS1, ZMYND8, PECR, ZC2HC1A, ARID5B, KIF15, ECHS1, ECHDC2, PRKAG2, HPD, TACO1, PFN2, PINK1, COPZ2, APOOL, PIK3CD, U2SURP, ASS1, ADM, PFDN4, FAAH, UCHL1, S100A11, GLYAT, MACROD1, PIP4K2A, BAIAP2, SYNJ2, RBM12, TGFB1, ECT2, PEX19, DNASE1L3, DEPDC1, U2AF2, CHN2, SNU13, TMEM106C, ZDHHC7, GTPBP4, APOF, TNFRSF21, SOX9, IFI30, SLC2A1, ASPM, KNTC1, SLC6A13, ACSL1, INSIG1, RAP1GAP, HIGD1A, TMEM51, CYBA, N4BP2L1, RRM1, COBL, AUTS2, MCM2, UBE2K, KDR, CCL16, ZNF747, FAM222B, TOM1L1, CARD10, PGS1, CSNK1E, CBX3, TIMP1, POR, EEF1E1, CFHR5, ATF7IP2, RGN, C4BPA, MELK, RFC4, SOX4, CDCA8, ADAM17, PPP1R12A, FNDC3B, F5, AASS, C4BPB, DTL, C8B, FTCD, CENPF, DECR2, FANCG, CYP3A7, WSB1, TFRC, MAP3K13, FAH, APOH, RPL9, TKT, PLXNA1, EMC1, GSTM1, GNPDA1, PDK4, SLC7A1, GABARAPL1, BTBD3, MTF2, WARS1, COMMD8, NUP93, PTPRE, FBXO5, ACADL, ZNHIT1, ELF3, JAG1, DTYMK, ACTG1, MCM6, HRG, ZNF532, NDUFA2, ARPC2, PTPRO, NDRG1, CDK4, CLDN14, ABCB11, SHMT1, CYP3A43, INPP5F, MTHFD2, NFE2L3, ALDH5A1, HMGCL, CDKN2A, SPDL1, RPIA, BCKDHB, CADM1, DDR1, VCAN, STK17A, OLA1, GSTZ1, SCP2, SLC75A1, SULT1C2, CFHR4, ECI1, IER3, SPP1, SMARCC1, MLXIPL, CD14, CES3, CAT, RPL13A, EPHX1, KDM1A, FAXDC2, LHFPL2, HDAC2, BLVRA, SOBP, YWHAQ, MDK, ASMTL, ADH6, SDC1, DSG1, PON3, MAD2L1, GADD45G, LARP4, LPCAT4, DBP, YWHAZ, MARCKSL1, BCL2A1, HSD17B8, RPL7A, FH, DAO, GHR, CPB2, SINHCAF, SMC4, PTP4A2, ADH1B, STIL, HSD11B1, PCK1, GRHPR, GOLM1, GTPBP1, SERPINB1, UBE2C, SLC27A5, KIF20A, ACTR3, ZNF107, PFKFB3, EXT1, CENPN, DELE1, ADRB2, TARS1, TPM2, CDHR5, CYP2C8, MCUB, SERPINA6, TM4SF1, PTTG1, SNRPD2, H4C3, MCM3, CHD7, FUT8, RNF125, NCK2, GCGR, CDKN2C, ITPR2, GYG1, NCAPD2, YBX3, GNMT, CYP4A11, CYP2A13, DNMT3L, CSTF2, PRIM1, LIME1, TTF2, KIF2C, ACOT13, KALRN, SRD5A1, TCOF1, SULT1A1, HNF4A, RPSA, ATP1B3, RPS19, NPAS2, TRIM28, HAGH, ALDH9A1, TMED3, ASL, IGFBP2, TESC, CYP4F2, MACROH2A1, ABCC6, PLEKHB2, PTMS, SLC1A5, CDH11, PNPLA4, HMGCS2, C8A, CYP4F12, MAOA, MCM7, RORC, HAAO, CHEK1, SPINK1, MICAL1, PMAIP1, NUDT1, MTARC2, SLC22A7, IFNGR2, ESR1, KHK, PHLDA2, GJB1, F9, ARPC1B, F12, TUBB6, MAGEA6, CHAD, SUOX, BMERB1, RRP12, PEBP1, DNAJC9, CYP3A5, GGCX, HNRNPR, FGFR3, KIF4A, NUSAP1, RPL12, RAC1, UBA2, MTMR2, TKFC, EPS8L3, TCF3, CCNG2, PSD3, GDF15, SORD, MYRIP, SHCBP1, RNASE4, CCNB2, GLMN, CBX6, TUBB3, VCL, CAP1, NDUFAF1, SEC31B, CYP2D6, DLGAP5, RUNDC3B, KIAA0930, RDH16, TIPIN, BCKDHA, SLC25A15, ACAT1, KHDRBS1, DSCC1, MMACHC, SLC27A2, BHMT2, FOLH1, ACSL5, CDC6, TMBIM6, HDDC2, NNT, HDHD3, NUP85, NAT1, HMGB2, ZG16, NR1I3, TMEM184B, DHRS3, RAD21, TAX1BP3, PON1, SLC6A12, EHHADH, DDX39A, ADRA1A, RPL17, KNG1, NAP1L1, HIF1A, F11, DYNC1H1, CES2, MCM5, NDC80, TYMS, ARHGEF2, LAMB1, WASF1, NR1I2, ACOX2, CEP170, TMF1, F13B, POLQ, ACTL6A, SLC39A8, TST, DHRS1, TUBA1B, RAB31, FANCI, ETNPPL, GBA3, ANKRD36B, HPSE, BDH1, APOC2, RXRA, DAB2, SLC29A2, ABCB4, RPS8, CLTCL1, LHPP, SULT2A1, FOXM1, TPGS2, LMF1, LRRC8B, MAGEA12, CDC25C, PLCB1, F8, LONP2, PFKFB1, POLR2A, NCAPH, ECM2, ACADS, RETREG1, NDFIP1, G6PD, SPAG5, RIPK2, CSRNP2, ABTB2, ENDOG, PLG, TK1, AURKA, SNRPA1, SIRT5, CYP4A22, KCNJ8, SSRP1, CDCA3, GLS2, HPX, FCGR2A, DENR, NOL9, SLC30A1, ALAD, CENPU, HPR, TAT, SLC38A3, ABHD6, CKS2, SLC38A4, UNG, PRKDC, MAOB, PTGER4, FAIM, KIF2A, ACYP2, ACAA2, CYP2C9, CDC20, TMEM165, GPD1, PAH, CD300A, NOP56, BRCA1, PNMA1, PXMP2, MCM10, RCL1, MAGEA3, TUBA1C, KIF14, MMP12, THBS1, SLC2A3, CBFB, UGP2, DGKZ, LEPR, DSG2, TUBB, SRM, CLIC1, LMNB2, ROBO1, B4GALT5, MAFF, KLHDC10, RNF34, SERPINA4, ATIC, CBR1, SDS, H2AX, CNOT6, DPYS, STMN1, CYB5A, NXT1, RAN, EXPH5, SNED1, LPCAT1, SLC36A1, SAP30, ELF4, SLCO2B1, IQGAP2, IRS1, CRAT, FAHD2A, YARS1, APBB3, TMCO6, IMPDH1, BORA, GMIP, APOC3, TLK2, SLC16A2, KHDC4, NDC1, TBCB, BLM, UBE2N, EPB41L2, TMT1A, TPD52L2, LIMS1, LRP12, GPD1L, FOXK2, OGDHL, POLR2H, KLF9, MKI67, COL1A1, DHTKD1, PELI1, RALA, NUP37, ENO1, LECT2, ALOX5, AQP9, SNRPD1, SLC17A4, IVD, GNPTAB, APOC1, KIN, SH3YL1, CALU, CDK1, CDKN3, SELENBP1, AACS, DKK1, RGS1, GPT, PPRC1, ADCY1, ALDH1L1, ACSM3, KIF18B, OIP5, MGMT, CPSF6, RAD51AP1, CKAP4, RPS3, HAO1, PLTP, RETSAT, MCCC2, PIGV, MYCL, ALDOA, UBAP2, PLEKHO1, TEX10, CA14, NSMAF, HNRNPD, PCK2, QSOX1, IVNS1ABP, RAB17, AGL, MAPRE1, ASPH, SLC17A2, CD302, ALAS1, AGR2, CLDN15, EZH2, PTPN2, FUBP1, KIF18A, RBBP8, CENPA, CYP2J2, CYP26B1, HSD17B4, DHRS12, CD24, HJURP, TRIP13, TTK, UBE2S, BHMT, DEXI, TIAL1, LAPTM4B, FBL, CIDEB, LRRC1, PSRC1, DENND5A, E2F6, ANXA2, PCSK6, RAB11A, NCBP2, SLC22A1, IGFBP4, MAT1A, UCK2, GINS4, ZBTB16, CSPP1, PPT1, ZMIZ1, ZDHHC13, HELLS, LPIN2, ARL4C, TTR, TARDBP, ACBD4, FEN1, RAB8B, CRYM, DUSP5, CXCL8, STX6, MCM4, CRYAA, SNRPG, MEX3C, H2AZ1, GPX3, FABP5, MMD, ITIH1, CYP1A2, CTDSPL, SORBS2, PIPOX, TPM4, CDO1, HADHB, BAMBI, SNRPA, MYL6B, S100A4, LAD1, CYP7A1, PHIP, KLKB1, ZNF432, EWSR1, NUP43, NCAPG, CA5A, PSMD14, ITIH4, PCCB, NT5DC2, SSX1, BZW2, ACSM5, STARD5, PLBD1, SUGCT, PARP8, HSD17B6, CAPZA1, NSD2, SNAPC1, CDC45, HMGA1, PROZ, PAFAH1B3, CRY2, BLVRB, MFN1, XRCC6, GSTA3, PHTF2, SPC25, NAA40, ATP6V0E2, CXCL5, C6, QDPR, LRP10, DUSP10, RNASEH2A, BUB3, CYP3A4, LIMS2, RBL2, HDAC1, HILPDA, CUX2, DUSP6, GCDH, PNPO, EGLN3, PABPC1, AR, ACSL4, MSRA, ACO1, RDH5, SH3BP4, ALDH7A1, NUP62, CYP2A7, MYBL2, PRNP, SFPQ, CCT5, AGRN, FABP4, ACADSB, SLC7A11, NECAP2, VWA8, AADAC, EIF4A1, IGFALS, TNC, TIMELESS, RIDA, HADH, AKR7A3, CRYL1, ABCA8, ST3GAL6, TOB1, PPARGC1A, ASRGL1, DCAF11, RPLP0, CTSC, DCXR, MPZL1, RTCA, PBLD, SEMA4D, SRD5A2, ADI1, RBKS, PLOD2, MIA3, PDE9A, SULT1B1, SLCO1B1, GCN1, CDC25B, ZNF862, PRC1, TCEA2, ASNS, SERPINC1, ACOX1, MAGEA1, CSAD, WDR82, MFNG, SAE1, SYBU, IGF2BP3, BUB1, MCL1, NCAPG2, E2F8, COL18A1, SORL1, ADA, SMURF2, LAMC1, MMP9, SULT1A2, SMS, PHYH, IL15RA, RANBP10, SLC46A3, SLC7A7, SET, INAVA, TMPRSS6, OTC, EIF3D, GADD45A, SOD1, MTHFS, RANBP1, MLYCD, SERPING1, CCT2, RGS2, UPB1, ANKRD27, ATP2B1, LAMP2, SWAP70, RBP4, BPHL, NUP107, NDUFS7, TMC6, OASL, ATF4, KCNB1, TRAF5, TTC31, BIRC5, ACLY, E2F3, TRAPPC4, KRT23, SNRPF, SLC38A1, CTH, IFIT1, USP1, HCAR3, DNMT1, CYP4F3, GNL2, POSTN, CCNA2, NDUFA5, RUSF1, ABAT, PCLAF, PHF21A, MAPK13, CCN2, SUCLG2, TMEM176B, STK39, RRM2, RAMP1, SLC1A2, CPEB3, APOC4, CDC25A, HOMER2, NASP, MGST2, CFHR2, METTL9, TUBB4B, HSD17B10, FBP1, RPL22, PGRMC1, IL6R, ICAM1, CYRIB, SEL1L3, MARCKS, BTD, HNF1B, P2RY6, ECI2, GSTK1, SLC25A24, PIK3R1, ATOX1, HMMR, MMUT, CYP11A1, CPN2, NDRG3, MPDZ, AMD1, CLMN, VOPP1, NEMP1, HBP1, CYP27A1, TPX2, PLK4, RPL28, TES, PKIA, GFOD1, CPT2, KPNA2, HLF, TUBG1, SLC6A1, FRMD4A, SSB, UBE2Z, NPM1, SEPHS1, AFM, AZGP1, IARS1, MINK1, PHF8, AMACR, MFAP2, TDG, CCNE2, FMO3, FMO4, BUB1B, NPC1, KIF11, ANP32B, RPS7, ZWINT, UBE2E1, SAR1B, RPL35A, NUCLEOLIN, AURKB, LIMA1, GAMT, ALDOB, SLC66A2, NAT2, ALDH6A1, JPT1, DAAM2, S100A6, MOCS1, ITIH3, TSHZ2, HAO2, PEMT, EPHX2, PIMREG, RARRES2, PTP4A3, HNRNPUL1, PDE4A, STX3, IGF2BP2, SPATS2, RACGAP1, AGXT, SPHK1, CCNB1, NCOR2, ANGPTL4, PPP1R14B, ADAM9, COL6A3, CEP55, NIT1, ACADM, CENPM, COBLL1
